Paper: PMC12782202
Source: Rummagene, which extracts columns of genes from supplementary tables. Genes are given as human symbols even where the study used another organism, and not in the table's order.

Column: iovs-67-1-3_s001.docx-0-Gene_Name
Genes (25): TJP1 DSG1 VTN CLDN1 CCNE1 DSP OCLN ITGA3 FN1 CDK1 ITGB5 ITGB4 SNAI2 CDK2 CDH1 KLF4 CCND1 CTNNB1 ZEB1 TBP CLDN3 CHEK2 CHEK1 CCND2 CLDN4
